Paper: PMC9327538
Gene lists read by software from the paper's tables and supplementary files (Rummagene). Names were converted to human gene symbols, whatever the organism studied; row order is not kept.

Column: advancesADV2022007453.nxml--Diagnosis
Genes (5): GATA2, MAGT1, NUMBL, SH2D1A, WAS
